Paper: PMC9058466
Source: Rummagene, which extracts columns of genes from supplementary tables. Genes are given as human symbols even where the study used another organism, and not in the table's order.

Column: bmb-55-4-166.nxml--Markers_human
Caption: immunoglobulin and mucin domain containing 4 (TIMD4) and macrophage receptor with collagenous structure (MARCO) (**Table 2**)  The markers of human macrophage populationsKCsMARCOTIMD4MERTKTREM2CD9SPP1CCR2CX3CR1APOBEC3AMNDAS100A12
Genes (11): APOBEC3A CCR2 CD9 CX3CR1 MARCO MERTK MNDA S100A12 SPP1 TIMD4 TREM2
